Gene lists read by software from the paper's tables and supplementary files (Rummagene). Names were converted to human gene symbols, whatever the organism studied; row order is not kept.

Genes (17): ADRA2A, ADRA1A, OPRM1, DRD2, TRPA1, FAAH, ARRB2, TRPV1, AVPR1A, COMT, UGT2B7, ADRB2, STAT6, BDKRB2, CACNA2D3, ABCB1, KCNS1
Column: v1.xml-Table_I-Gene; v1.xml-Table_III-Gene

Paper: PMC5847561
